Source: Rummagene, which extracts columns of genes from supplementary tables. Genes are given as human symbols even where the study used another organism, and not in the table's order.

Genes (740): MAX, HINFP, ZFP42, GBX2, HES1, GRHL2, HIF1A, HOXD11, HAND2, ZNF184, KLF11, RREB1, PAX3, ZSCAN4, SP4, SP9, MEIS1, RARG, PAX4, KLF12, ZBED2, CRX, STAT3, ZNF417, TFAP2E, ZSCAN21, MYF5, TEAD1, PROP1, OTX1, BMAL1, PRDM15, SOHLH2, ZNF740, TBX20, HOXB9, ZBED1, POU2F3, EPAS1, TBX15, ELK4, ZNF282, TCF7L1, DMRTC2, HMX2, NFIA, POU1F1, HOXC12, HOXC9, MLXIPL, FIGLA, RFX6, HOXB6, ZBTB7B, DBP, ZNF189, RHOXF1, CREB3L4, MEIS3, DLX3, KLF1, PHOX2A, ZNF320, NR1H4, FOXI1, SMAD5, MSANTD3, SRF, GSC2, HES6, HIC1, NKX2-3, MYF6, ZNF214, DMRTA2, MYC, NR1H3, SMAD2, THAP1, GMEB1, HOXA13, POU2F1, SIX3, ZBTB6, BACH2, TBX6, HOXA3, RXRG, LHX6, RFX5, PAX5, ZNF211, ZNF157, SREBF1, TLX2, NANOG, DLX6, HNF1A, ARNT, ZNF460, MITF, REST, TCF7, MYBL1, ZNF263, ONECUT3, ZNF148, ARID3B, SREBF2, TBX2, KLF4, CREB3, VENTX, GATA3, ZNF281, PAX1, NRL, HAND1, ZEB1, GFI1B, NEUROG1, TFAP2A, SOX10, HOXB4, MZF1, ZNF524, ARX, NKX2-5, ZKSCAN1, TBX18, MXI1, POU2F2, YY2, ARNT2, SOX1, SOX14, ASCL1, MEOX2, ARGFX, MNT, PRDM1, PITX1, FOXP4, ZNF684, FOXC2, ERG, HOXC4, JUND, ELF3, JUNB, ZBTB11, MAFF, SPIB, ZNF135, NR1I2, ZNF574, TP53, TFAP2C, ZBTB7C, IRF1, FOSL1, DLX1, ZNF8, ELF5, TBX5, FOXO4, SOX2, MIXL1, ZNF768, HEY2, NEUROD2, RXRA, BNC2, ZBTB2, CREB3L2, DMRTA1, ETV7, NFAT5, RFX4, KLF14, GSX1, BCL6, ZIC4, ZNF16, STAT5B, TFDP1, LHX9, ALX3, HOXB7, VAX1, ZNF454, EN2, CTCFL, DMBX1, RBPJ, PRRX1, CREB1, CDX4, SPIC, ETV6, CEBPE, ZNF384, GFI1, MNX1, ZNF343, HOXB2, ATOH1, PAX9, RAX, FOXD3, MSGN1, ZNF257, SP3, BACH1, NFATC4, KLF15, ZBED4, FLI1, FOXH1, ESR2, TCF7L2, REL, TBX3, SOX9, ZBTB17, ZNF75D, RFX7, TP63, MYCN, NKX2-8, FOXS1, STAT4, NR2E3, THRA, HSF2, OLIG1, PPARD, HNF1B, ZNF410, NKX6-2, CEBPD, LHX4, HOXA1, HMBOX1, ALX1, SHOX2, SMAD4, PPARA, VAX2, MSX2, ZNF708, TCF21, HOXA9, USF1, ETS2, ELK1, CREB3L1, OSR2, HOXA10, ZNF213, MLXIP, SCRT1, SOX17, IKZF2, ZNF530, NFE2L2, BCL6B, NKX6-1, ZNF35, GCM1, TRPS1, ZNF667, ZNF93, E2F4, ASCL2, MYOD1, RFX3, TGIF2LY, ZNF558, HOXC13, FOXB1, TBP, ELF1, KLF10, ZNF354C, HOXA6, ZFX, GATA4, ZNF610, PITX2, SOX13, FOXJ2, ETS1, RAX2, NKX3-1, EBF2, LIN54, LHX3, NHLH1, MEF2D, ZNF354A, OLIG3, NR1D1, ZNF24, CEBPB, ZNF680, KLF13, POU4F3, SPDEF, ZNF274, CLOCK, NFE2, AR, POU3F4, OVOL2, RARA, PROX1, ZNF816, HOXC8, ATF4, NR2F2, RFX2, GLIS1, TCF12, HOXA11, TFE3, ATF6, HOXA4, GATA2, RUNX1, PLAGL1, ZNF682, ZBTB14, STAT2, BATF3, NFIB, NR2F1, HOXB13, POU4F1, ESRRA, HMX3, ZSCAN29, ZSCAN16, ONECUT1, TBXT, ISL1, SOX3, ELK3, TP73, RELA, HSF1, VDR, GLI3, ZNF677, RUNX3, ZNF324, HES2, NOBOX, NKX3-2, RORA, GABPA, ZIC3, OVOL1, NR5A1, IRF2, NR2C2, FOXN1, CEBPA, IRF9, DLX4, PGR, PAX6, SNAI1, BHLHE41, ZNF76, ZFP14, PBX2, ZNF770, GSX2, ZNF528, HOXB8, ALX4, HOXA2, BARX2, KLF6, MEF2B, FOXF2, ZNF317, POU6F1, IRF3, SOX11, ATF1, ETV4, BHLHA15, FOXD1, PLAG1, NR2F6, MEIS2, ZBTB26, MEF2A, FOXL1, NR1D2, HOXD10, MYBL2, E2F3, SP2, ZBTB33, SHOX, HSF4, SOX8, EGR4, NEUROD1, HOXB3, PAX2, ARID5A, FOXA3, E2F2, MYB, GCM2, LEF1, ETV2, ZNF85, NFATC3, KLF5, EBF3, ZIC5, GSC, ESX1, ZNF136, TEF, FOXP1, MTF1, SPI1, BATF, PPARG, PITX3, TFEB, TBX19, NR1I3, SATB1, TGIF2LX, ETV1, ETV3, ZIM3, FOSL2, ZBTB12, NRF1, UNCX, HOXC11, NFYA, RXRB, MAFA, FERD3L, SOX7, LHX2, CREM, FOXN3, HOXC10, BARHL2, DRGX, E2F7, ESRRB, ARID3A, NOTO, FOXE1, HOXD9, FOXG1, ZNF652, GBX1, DPRX, EOMES, TCF3, DUXA, ZNF701, RFX1, LMX1A, ZNF416, ZSCAN31, STAT5A, INSM1, HOXA7, NFIL3, ZBTB7A, EVX2, NFKB1, ZNF140, FOXF1, IRF6, LHX1, FEV, NEUROG2, HOXD13, MGA, PRDM14, CDX2, PLAGL2, THAP11, GATA1, CUX1, EGR3, NFKB2, NKX2-2, HEY1, HOXD3, ZBTB18, ZFP57, FOXO1, ZNF382, KLF2, SOX18, PAX7, BHLHE23, FOXP3, TCF4, HMGA1, FOXA1, MEF2C, RELB, HOXD12, EGR1, ATF3, SOX21, ATF7, ZNF175, DMRT1, EVX1, BCL11A, ZNF341, PRDM5, ZNF692, TBX4, NR4A1, NKX2-1, USF2, ZNF418, EN1, NFATC1, MAF, TGIF1, IRF4, NR2C1, MECOM, STAT6, HOXA5, PRRX2, CTCF, ZNF549, E2F6, NHLH2, KLF7, ZBTB24, YY1, DLX5, OLIG2, NPAS2, KLF9, EGR2, EMX2, TFAP4, HES7, TEAD3, GLIS2, LHX5, HOXD8, LHX8, GLI2, MSC, NR3C2, ZNF547, TWIST1, MSX1, PHOX2B, NR3C1, GATA6, POU4F2, ZNF784, MAFK, IKZF3, JDP2, TGIF2, SRY, LMX1B, VEZF1, HES5, FEZF2, LBX1, TEAD2, TFCP2L1, RUNX2, NFIC, POU3F2, DLX2, NKX2-4, NFYB, PBX1, OSR1, FOXJ3, NR5A2, BCL11B, FOXD2, GMEB2, SIX1, PBX3, ISL2, FOXK1, XBP1, SOX6, HOXB5, IRF8, CDX1, IRF5, GLIS3, DUX4, ATOH7, PRDM4, KLF17, SIX4, FOXO3, MYOG, TWIST2, CEBPG, ZIC2, OTX2, TCFL5, TBX1, BHLHE40, ONECUT2, STAT1, HNF4G, BARHL1, ETV5, GLI1, SMAD3, ZKSCAN5, ISX, ZNF143, ELF2, SIX2, VSX1, ATF2, KLF3, HOXB1, ESR1, DMRT3, FOXO6, ZNF766, ZNF449, NR2E1, MAZ, JUN, HESX1, LBX2, EBF4, EMX1, TFEC, FOXL2, NKX6-3, ZKSCAN3, POU6F2, NFATC2, HMX1, GRHL1, KLF16, NFYC, SPZ1, PRDM9, ERF, FOXC1, HNF4A, ZNF669, POU5F1, FOXK2, ELF4, TBR1, PAX8, BARX1, GATA5, FOXA2, FOS, PDX1, POU5F1B, SP8, IRF7, BHLHE22, SP5, ZNF675, SOX4, NR6A1, PATZ1, ZNF423, NR4A2, E2F1, SOX15, SNAI2, MEOX1, PKNOX2, ZNF707, NR1H2, TBX21, ZNF75A, HOXD4, EBF1, FOXP2, SCRT2, TEAD4, POU3F1, RORB, THRB, ZIC1, BSX, RORC, RARB, ZNF582, ESRRG, TFCP2, SNAI3, E2F8, HIC2, ZBTB32, PKNOX1, HLF, WT1, MAFB, SOX12, SOX5, CUX2, SP1, IKZF1, VSX2, MAFG, NFIX, CREB5, NPAS4, MLX, FOXQ1, TFAP2B, ZNF331, PTF1A, POU3F3, EHF
Column: 44319_2026_895_MOESM17_ESM.xlsx-Dataset_EV15-Panara_et_al_3D_chromatin_organisation_contributes_to_the_regulatory_logic_in_differentiating_lymphatic_endothelium

Paper: PMC13601605
